Paper: PMC5596332
Source: Rummagene, which extracts columns of genes from supplementary tables. Genes are given as human symbols even where the study used another organism, and not in the table's order.

Column: mmc2.xlsx-Sheet1-Unnamed_0
Caption: Supplementary material
Genes (167): ACVR1C, ADRB3, AGT, AKT1, APP, AREG, ATP8A2, BCL6, BDNF, BMP6, BRD2, C5, CAMK4, CCL5, CCN1, CD28, CD38, CD40, CD40LG, CEBPA, CHRM1, CHUK, COL18A1, CREB1, CREBBP, CREM, CSF1, CSF1R, CSF2, CSF3, CTNNB1, CXCL12, DACH1, DUSP1, DUSP5, E2F1, ECSIT, EDN1, EGF, EGFR, EGR1, EGR2, EIF2AK2, EIF2AK3, ELK1, EPAS1, EPHB1, EPO, ERBB2, ERBB3, F2, F2R, F3, F7, FGF1, FGF2, FN1, FOSL1, FOXL2, FOXO1, FOXO3, GATA1, GFI1, GH1, GLI1, GNRH1, HGF, HIF1A, HNF4A, HRAS, IFNG, IGF1, IKBKB, IKBKG, IL17A, IL18, IL1A, IL1B, IL2, IL22, IL27, IL3, IL4, IL5, IL6, INS, IPMK, IRF8, JAK2, JUNB, KITLG, KLF2, KRAS, LEP, LIF, MAP2K1, MAP2K4, MAP2K5, MAP3K1, MAP3K8, MAPK1, MAPK14, MAPK3, MAPK7, MAPK8, MKNK1, MYD88, NFKB1, NFKBIA, NFYA, NGF, NOD2, NR3C2, NRG1, NTRK1, NUPR1, OSM, PAF1, PDX1, PGR, PLG, POMC, PRKCB, PRKCD, PRKCE, PTH, PTPRJ, PTX3, RAF1, REL, RELA, RPS6KA5, S100A8, S100A9, SFTPA1, SMAD3, SMAD4, SMARCA4, SOAT1, SOCS1, SOCS3, SRC, SRF, STAT3, STAT4, STAT6, SYVN1, TAC1, TAL1, TGFA, TGFB1, TGFB3, TICAM1, TLR2, TLR3, TLR4, TLR7, TLR9, TNF, TNFRSF1A, TNFSF11, TNFSF12, TP53, TREM1, TRH, VEGFA, ZFP36

Column: mmc6.xlsx-Sheet1-Upstream_Regulator
Caption: Supplementary material
Genes (54): ARNT, BDNF, BMP6, CCL5, CHUK, CSF3, CTNNB1, EDN1, EGF, EGR1, EIF4E, ELK1, EPAS1, F2, FGF2, FN1, FOS, FOXO1, HIF1A, HRAS, IFNG, IL1A, IL1B, IL6, IRF4, JUNB, KITLG, MAP2K1, MAPK1, MAPK3, MYC, MYD88, NEUROG1, NRG1, NUPR1, OSM, PAF1, PGR, PRKCD, PTH, RELA, S100A9, SMARCA4, SPP1, SRC, SRF, STAT3, SYVN1, TGFB1, TGFB3, TGFBR2, TLR9, TNF, TNFSF11

Column: mmc5.xlsx-Sheet1-Unnamed_0
Caption: Supplementary material
Genes (196): ABL1, ACVR1C, ADORA3, AGER, AGT, AKT1, ALB, APOE, APP, AREG, ARNT, ATF4, BCL3, BCL6, BDNF, BMP6, C3, C5, C5AR1, CAMP, CCL11, CCL5, CCN1, CD14, CD38, CD40, CD40LG, CEBPA, CEBPB, CHUK, COL18A1, CREB1, CSF1, CSF2, CSF3, CTNNB1, CXCL12, DOCK8, DUSP1, ECSIT, EDN1, EGF, EGFR, EGR1, EHF, EIF2AK2, EIF2AK3, ELK1, EPAS1, ERBB2, ETS1, F2, F2RL1, F3, F7, FGF2, FN1, FOS, FOXL2, FOXO1, FOXO4, GCG, GFI1, GH1, GNAI3, GPX1, HGF, HIF1A, HLX, HOXB9, HRAS, IFI16, IFNE, IFNG, IGF1, IKBKB, IKBKG, IL10RA, IL13, IL15, IL17A, IL17F, IL18, IL1A, IL1B, IL1RN, IL2, IL22, IL27, IL3, IL4, IL5, IL6, IL6R, IL7, IRF6, IRF8, JAK2, JUN, JUNB, KITLG, KLF2, KLF4, KLF6, LCN2, LEP, LIF, LY6E, MAP2K1, MAP2K4, MAP2K7, MAP3K1, MAP3K14, MAP3K8, MAPK1, MAPK14, MAPK3, MAPKAPK2, MIF, MYD88, NCF1, NCR2, NEDD9, NFATC2, NFKB1, NOD2, NR3C1, NRG1, NUPR1, OSM, PAF1, PDX1, PF4, PGF, PGR, PIK3R1, PLAU, PLG, PRKCB, PRKCD, PTGS2, PTH, PTK2, RAF1, RBPJ, RELA, RET, RIPK2, RNASE2, S100A6, S100A8, S100A9, SAMSN1, SASH1, SELP, SELPLG, SFTPA1, SMARCA4, SOCS1, SP1, SPP1, SRC, STAT1, STAT3, STAT4, SYK, TAC1, TBK1, TGFA, TGFB1, TGFB3, TGM2, TICAM1, TLR2, TLR3, TLR4, TLR5, TLR7, TLR8, TLR9, TNF, TNFRSF1A, TNFRSF8, TNFSF11, TNFSF12, TNFSF13B, TRADD, TRAF6, TREM1, TRPV4, TSC2, TYROBP, VCAN, VDR, VEGFA, ZFP36

Column: mmc3.xlsx-A_IE-Up-Unnamed_0
Caption: Supplementary material
Genes (71): AGT, APOE, APP, AREG, BDNF, CHRM1, CREB1, CREM, CSF1, CXCL12, DACH1, EDN1, EGF, EGFR, EGR2, ELK1, EPO, ERBB2, ESR2, F2, F2R, F7, FGF1, FGF2, FOXO1, GAST, HGF, HIF1A, HMGA1, HRAS, IFNG, IGF1, IL17A, IL1A, IL1B, IL3, IL6, INS, IPMK, JUN, LEP, MAP2K1, MAP3K1, MAPK1, MAPK8, MEMO1, MET, MYD88, NGF, NRG1, OSM, PRKCE, PRL, PTH, PTK2, REL, RELA, RHOA, SMAD3, SMAD4, STAT3, TGFB1, TGFB3, TLR3, TNF, TNFSF11, TP53, TP63, VEGFA, WNT3A, YAP1

Column: mmc3.xlsx-B_E-Up-Unnamed_0
Caption: Supplementary material
Genes (122): AGT, AKT1, APP, BDNF, BRD2, C5, CD28, CD40LG, CHUK, COL18A1, CREB1, CREM, CSF1, CSF2, CSF3, CTNNB1, DUSP5, E2F1, EDN1, EGF, EGFR, EGR1, EIF2AK2, EIF2AK3, ELK1, ERBB2, F2, F2R, F7, FAS, FGF2, FOS, FOSL1, FOXL2, FOXO1, FOXO3, GH1, GLI1, GNRH1, HGF, HIF1A, HMGA1, HNF4A, HOXA10, ID3, IFNG, IGF1, IGF1R, IKBKB, IKBKG, IL17A, IL18, IL1A, IL1B, IL2, IL27, IL3, IL4, IL5, IL6, INHBA, IRF8, JUN, KLF4, KLF5, LIF, MAP2K1, MAPK1, MAPK14, MAPK3, MAPK8, MAX, MKNK1, MYC, MYD88, NFKB1, NFKBIA, NGF, NR5A2, NRG1, NUPR1, PDX1, PGR, POMC, PPARG, PRDM1, PRKCD, PTEN, PTH, RAC1, RAF1, RELA, RPS6KA5, SMAD3, SMAD4, SMARCA4, SOX2, SRC, SRF, STAT1, STAT3, STAT4, STAT5A, STAT6, STK11, SYVN1, TAL1, TCF7L2, TGFB1, TGM2, TICAM1, TLR2, TLR3, TLR4, TLR9, TNF, TNFSF11, TP53, TREM1, VEGFA, VIP, WNT3A

Column: mmc3.xlsx-C_DE-Up-Unnamed_0
Caption: Supplementary material
Genes (150): AGT, AHR, AKT1, ANGPT2, ARNT2, ATF4, ATP8A2, BCL6, BMP6, C5, CCL5, CCND1, CD14, CD38, CD40, CD40LG, CEBPA, CHUK, COL18A1, CREB1, CSF1, CSF2, CST5, DUSP1, E2F1, ECSIT, EDN1, EGF, EGFR, EGR1, EGR2, EHF, EIF2AK2, EIF4E, EPAS1, EPO, ERBB2, ESR2, ESRRA, ETS1, F2, F3, FGF2, FN1, FOS, FOXL2, GFI1, HGF, HIF1A, HMGB1, HRAS, IFNG, IGF1, IKBKB, IKBKG, IL12B, IL13, IL15, IL17A, IL18, IL1A, IL1B, IL2, IL21, IL22, IL27, IL3, IL4, IL5, IL6, IL7, INS, IRF4, IRF7, JAK2, KAT5, KITLG, KRAS, LEP, LGALS1, LIF, MAP2K1, MAP3K8, MAPK3, MYD88, NEDD9, NFATC2, NFE2L2, NFKB1, NGF, NOD2, NOTCH1, NR3C1, NRG1, NUPR1, OSM, PAF1, PDX1, PGR, PLG, PPARG, PRKCD, PTGS2, RAF1, RARA, RARB, RASSF5, RELA, S100A8, S100A9, SAMSN1, SELPLG, SFTPA1, SMAD4, SMARCA4, SP1, SPIB, SRC, SRF, STAT1, STAT3, STAT4, STAT5A, STAT5B, SYVN1, TAC1, TAF4, TBK1, TCF7L2, TGFA, TGFB1, TGFB2, TGFB3, TICAM1, TLR2, TLR3, TLR4, TLR7, TLR9, TNF, TNFRSF1A, TNFSF11, TNFSF12, TP53, TP63, TREM1, VEGFA, WNT1, XBP1, ZFP36

Column: mmc3.xlsx-D_L-Up-Unnamed_0
Caption: Supplementary material
Genes (166): A2M, ADIPOQ, ADORA3, AGER, AGT, AIMP1, AKT1, ANGPT2, ANXA1, APP, BACH2, BCL6, C3, C5, C5AR1, CAMP, CBX7, CCL11, CCL2, CCL5, CCN5, CD14, CD28, CD38, CD40, CD40LG, CD44, CDKN2A, CEBPB, CHUK, CLEC7A, CREB1, CSF1, CSF2, CXCL12, CXCL8, DUSP1, ECSIT, EDN1, EGF, EGR1, EP300, ETS1, F2, FASLG, FGF2, FN1, FOS, FOXO1, GFI1, GNAI3, HGF, HIF1A, HLX, HMGB1, HNF1B, HSP90B1, IFI16, IFNAR1, IFNG, IGF1, IKBKB, IKBKG, IL10, IL15, IL17A, IL18, IL1A, IL1B, IL1RN, IL2, IL27, IL3, IL4, IL5, IL6, IL6R, INSIG1, IRF6, ITGB1, JAK1, JUN, KDM5B, KITLG, KLF2, KLF4, KLF6, KLK5, KRAS, LCN2, LEP, MAP2K1, MAP2K4, MAP2K6, MAP3K14, MAP3K8, MAPK14, MAPK9, MET, MIF, MITF, MMP2, MYC, MYD88, NFE2L2, NFKB1, NLRP3, NOD2, NR3C1, OLR1, OSM, PF4, PGR, PLAU, PLG, PPIF, PRKCA, PTGER4, PTGS2, RAC1, RAF1, RBPJ, REL, RELA, RET, RICTOR, RNASE2, S100A8, S100A9, SAMSN1, SATB1, SELP, SELPLG, SMAD4, SMARCA4, SOCS1, SOCS3, SP1, SPP1, SRC, STAT3, STAT5A, STAT6, TAC1, TCF7L2, TET2, TGFB1, TGFBR2, TICAM1, TLR2, TLR3, TLR4, TLR5, TLR7, TLR8, TLR9, TNF, TNFRSF1A, TNFSF11, TNFSF12, TP53, TRAF6, TREM1, VIP, WWTR1, XBP1

Column: mmc3.xlsx-E_BP-Up-Unnamed_0
Caption: Supplementary material
Genes (35): ADRM1, CD28, CD86, CDK9, CPE, CRABP1, CSF3, DEPDC1, ECSIT, ESR1, F10, F2, GTF2B, IFNG, IFRD1, IL1B, IRAK3, MAP3K14, MED21, MED7, NCOA2, POLR2A, PSMB10, PSMB8, PSMB9, SP1, TAF4B, TBP, TGFB1, TICAM1, TNF, TNFAIP3, TRADD, TREM2, UXT

Column: mmc3.xlsx-F_IE-Down-Unnamed_0
Caption: Supplementary material
Genes (32): ABL2, ADCY1, APPL1, BDNF, BSCL2, CACNB4, CDH3, CLASP2, CPEB3, ESR1, F2, H1-6, HAP1, HCFC1, IGF2BP2, KMT2A, MBNL1, MBNL2, MBNL3, MKNK1, MYH7B, NEURL1, NR3C1, PHF21A, PPARGC1A, PPP1R9A, PRKG2, SLITRK5, SYP, TBC1D10C, TNIK, VAMP3

Column: mmc3.xlsx-G_E-Down-Unnamed_0
Caption: Supplementary material
Genes (28): ACAT2, ACSL1, CLOCK, CSRP3, DHH, EGFLAM, EPHB6, HNF4A, KMT2D, LARGE1, LHX9, MLX, MLXIP, NR0B1, NR1H3, NR1H4, PLD2, POR, PPARA, PPARD, SLC51A, SLC51B, SNTB1, STARD3, STX12, UGT2B4, USF1, VDR

Column: mmc3.xlsx-H_DE-Down-Unnamed_0
Caption: Supplementary material
Genes (29): BMP2, CST5, EIF4E, EP300, ESR1, FOXC2, HDAC1, HEY1, HMOX1, IHH, IL2RG, KLF4, LEPR, LMNA, MYOD1, NKX2-3, NR3C1, OGA, RIPK2, SOX2, STAT6, TCF7L2, TNF, TRIM24, VCAN, VDR, VEGFA, WNT3A, ZNF521

Column: mmc3.xlsx-I_L-Down-Unnamed_0
Caption: Supplementary material
Genes (26): AGT, AKT1, ATF4, CST5, CXCL8, EBF1, EGF, ELOVL2, ESR1, FOXM1, HSD17B13, HTT, INHA, KLF3, MMP3, MYCN, NUPR1, OGA, PIK3R1, PKD1, PPARG, PTEN, RARA, RASSF1, SYVN1, TP63

Column: mmc3.xlsx-J_BP-Down-Unnamed_0
Caption: Supplementary material
Genes (28): DDIAS, DDX53, EDN1, EEF1E1, ESR1, GNA12, HAND1, HGF, IKZF1, MUC13, NLRP3, NOTCH1, NR3C2, OGA, PCGF2, PGR, PPP1R9B, PTP4A1, RAD23A, REV3L, RGL1, RPL23, RPL24, TGFB1, THG1L, TRIM39, UCP1, WNT1
